Paper: PMC12023518
Source: Rummagene, which extracts columns of genes from supplementary tables. Genes are given as human symbols even where the study used another organism, and not in the table's order.

Column: 12885_2025_13982_MOESM1_ESM.xls-Table_S1-Table_S1_244_LMRGs_from_the_MSigDB
Genes (231): AARS2 ACAD9 ACADM ACAT1 ACAT2 ADAMTS13 AGK AIFM1 ATAD3A ATPAF2 B3GALNT2 B4GAT1 BCS1L C1QBP CA5A CALR CARS2 CD46 CFH CFI CHCHD10 CHEK2 CLPB COL4A1 COQ2 COQ4 COQ8A COQ9 COX10 COX14 COX15 COX20 COX4I1 COX5A COX6A2 COX6B1 COX8A COXFA4 CRPPA CYC1 DAG1 DARS2 DGUOK DLD DNAJC19 DNM1L EARS2 ECHS1 EMB FARS2 FASTKD2 FBXL4 FDX2 FKRP FKTN FLI1 FOXRED1 GAA GATA1 GFM1 GFM2 GOT2 GTPBP3 GYS2 HBB HIBCH HMGCL HPDL HS6ST2 HSD17B10 HTRA2 INPP5K IRAK1 ISCA1 ISCU JAK2 KCNN4 LARGE1 LDHA LDHAL6A LDHAL6B LDHB LDHC LDHD LIAS LIPT1 LIPT2 LONP1 LRPPRC LYRM7 LYST MDH2 MECP2 MICOS13 MIPEP MPC1 MPL MRPL12 MRPL3 MRPL44 MRPS14 MRPS16 MRPS22 MRPS28 MRPS34 MT-ATP6 MT-CO1 MT-CO2 MT-CO3 MT-ND1 MT-ND2 MT-ND3 MT-ND4 MT-ND5 MT-ND6 MTFMT MTO1 MVK MYC NARS2 NAXE NDUFA1 NDUFA10 NDUFA11 NDUFA12 NDUFA13 NDUFA2 NDUFA9 NDUFAF1 NDUFAF2 NDUFAF3 NDUFAF5 NDUFAF6 NDUFB8 NDUFB9 NDUFS1 NDUFS2 NDUFS3 NDUFS4 NDUFS7 NDUFS8 NDUFV1 NDUFV2 NGLY1 OCRL OGDH PC PDHA1 PDHX PDP1 PDSS1 PDSS2 PET100 PET117 PIEZO1 PLA2G6 PLEC PMPCB PNPLA2 PNPLA8 PNPO PNPT1 POLG POLG2 POMGNT1 POMGNT2 POMK POMT1 POMT2 PUS1 PYGL RARS1 RARS2 RB1 RHAG RMND1 RNASEH1 RPS14 RRM2B RXYLT1 SCO1 SCO2 SDHA SERAC1 SFXN4 SIL1 SLC16A1 SLC16A3 SLC16A7 SLC16A8 SLC19A3 SLC25A10 SLC25A13 SLC25A26 SLC25A3 SLC25A4 SLC25A42 SLC4A1 SLC5A12 SLC5A8 SLC7A7 SOD1 SPP1 STAT4 SURF1 SYNJ1 TACO1 TANGO2 TARS2 TET2 TIMM22 TIMM50 TK2 TMEM126B TMEM70 TP53 TRMT10C TRMT5 TRMU TSFM TUFM TWNK TXN2 UQCC3 UQCRB UQCRC2 UQCRQ USB1 VPS13A WARS2 YARS2

Column: 12885_2025_13982_MOESM1_ESM.xls-Table_S2-Table_S2_60_immunomodulators_including_chemokines_receptors_and_MHC
Genes (41): CCL1 CCL11 CCL13 CCL14 CCL15 CCL16 CCL17 CCL18 CCL19 CCL2 CCL20 CCL21 CCL22 CCL23 CCL24 CCL25 CCL26 CCL27 CCL28 CCL3 CCL4 CCL5 CCL7 CCL8 CX3CL1 CXCL1 CXCL10 CXCL11 CXCL12 CXCL13 CXCL14 CXCL16 CXCL17 CXCL2 CXCL3 CXCL5 CXCL6 CXCL8 CXCL9 XCL1 XCL2

Column: 12885_2025_13982_MOESM1_ESM.xls-Table_S2-Unnamed_1
Genes (18): CCR1 CCR10 CCR2 CCR3 CCR4 CCR5 CCR6 CCR7 CCR8 CCR9 CX3CR1 CXCR1 CXCR2 CXCR3 CXCR4 CXCR5 CXCR6 XCR1

Column: 12885_2025_13982_MOESM1_ESM.xls-Table_S2-Unnamed_2
Genes (21): B2M HLA-A HLA-B HLA-C HLA-DMA HLA-DMB HLA-DOA HLA-DOB HLA-DPA1 HLA-DPB1 HLA-DQA1 HLA-DQA2 HLA-DQB1 HLA-DRA HLA-DRB1 HLA-E HLA-F HLA-G TAP1 TAP2 TAPBP

Column: 12885_2025_13982_MOESM1_ESM.xls-Table_S5-Table_S5_The_effector_genes_of_tumor_associated_immune_cells
Genes (12): CCL5 CD8A CD8B CXCL10 CXCR3 FLT3LG GZMA GZMB GZMM IFNG PRF1 TBX21

Column: 12885_2025_13982_MOESM1_ESM.xls-Table_S5-Unnamed_1
Genes (6): FGL2 IL21R LILRB4 SIGLEC1 SLAMF8 SLC15A3

Column: 12885_2025_13982_MOESM1_ESM.xls-Table_S5-Unnamed_2
Genes (11): BANK1 CD79A CD79B FCER2 FCRL2 FCRL5 MS4A1 PAX5 POU2AF1 STAP1 TCL1A
